Paper: PMC12523504
Gene lists read by software from the paper's tables and supplementary files (Rummagene). Names were converted to human gene symbols, whatever the organism studied; row order is not kept.

Column: diagnostics-15-02477.nxml-Table_2-Basal_keratinocyte_markers
Genes (9): ASS1 CDC20 COL17A1 GJB2 HELLS KRT16 KRT5 RRM2 UHRF1

Column: diagnostics-15-02477.nxml-Table_2-Unnamed_3
Genes (5): CCND1 CDH1 DEFB1 FXYD3 KRT1
